Paper: PMC11757262 (part 5 of 5)
Source: Rummagene, which extracts columns of genes from supplementary tables. Genes are given as human symbols even where the study used another organism, and not in the table's order.

Column: Table6.xlsx-Sheet1-Gene_ID
Genes (1205): AANAT ABCB11 ABCC12 ABCC3 ABCC9 ABCD2 ABCG5 ABL2 ACAT1 ACMSD ACOT7 ACOXL ACR ACSL5 ACTA2 ACTB ACTG2 ACTL6B ACTL7A ACTN1 ACTN3 ACY1 ADAM12 ADAMTS1 ADAMTS12 ADAMTS2 ADAMTS4 ADAMTS9 ADAMTSL4 ADAMTSL5 ADARB2 ADCY3 ADCY7 ADCY8 ADIPOR2 ADM ADRA1B ADRA2B AEBP1 AFM AFP AGRP AGTRAP AHNAK AIFM3 AKAP6 AKR1B1 ALDH1A1 ALDH1L2 ALOX5 ALPI ALX4 AMBP AMELX AMOT AMOTL1 AMPH ANKRD35 ANLN ANXA1 ANXA2 ANXA5 ANXA6 APCDD1L APLP1 APOBEC3G APOF APOL1 APOL4 APOL5 APOLD1 AQP10 ARF4 ARHGAP21 ARHGAP29 ARHGDIG ARHGEF17 ARHGEF6 ARID3A ARL4C ARL5C ARMC9 ARSD ARSF ARSI ASB10 ASB11 ASB15 ASIP ASPM ASPN ATF7IP2 ATOH8 ATP11A ATP1A1 ATP2A1 ATP2B4 ATP6V0D1 ATP8B2 AURKA AVP B4GALNT1 B4GALT5 BAG3 BCAT1 BCL6B BDKRB2 BEST4 BGN BLNK BMP10 BMP6 BOLL BSN BTN1A1 BUB1B C11orf42 C1QTNF6 C20orf144 C22orf23 C22orf31 C3orf62 C6orf15 C8G C9 C9orf43 C9orf57 CA5A CACNA1F CACNA2D1 CACNG2 CAD CALD1 CALR3 CALU CAP2 CAPN2 CAPN5 CARD11 CASP12 CBX7 CCDC102B CCDC116 CCDC24 CCDC42 CCDC54 CCDC70 CCDC80 CCDC83 CCDC87 CCNB1 CCNB2 CD109 CD248 CD96 CD99 CD99L2 CDA CDC14C CDC20 CDC25B CDC42EP1 CDC6 CDCA2 CDCA4 CDCA5 CDCA7L CDH11 CDH2 CDH20 CDK6 CDKN3 CDX4 CDY1 CEACAM8 CENPF CENPN CERK CES1 CETP CHAF1B CHAT CHIA CHMP4C CHPF CHRM1 CHRM2 CHRNB4 CHRNE CHST3 CHSY1 CILP CIROZ CLDN16 CLEC11A CLEC12B CLIC3 CLIC4 CLIP3 CLMB CLSTN2 CMKLR2 CNGA3 CNKSR1 CNN3 CNTN1 COL10A1 COL11A1 COL12A1 COL13A1 COL14A1 COL15A1 COL16A1 COL18A1 COL19A1 COL1A1 COL1A2 COL3A1 COL4A1 COL4A2 COL5A1 COL5A2 COL5A3 COL6A1 COL6A2 COL6A3 COL7A1 COL8A1 COMP COPS3 COPZ2 CORO6 CPA4 CPE CPNE6 CPNE8 CPXM1 CRB2 CREB5 CRHBP CRISPLD2 CRTAC1 CRX CRYAA CRYAB CRYBA1 CRYBA2 CRYBA4 CRYBB1 CRYGA CRYGB CRYGN CSE1L CSH1 CSPG4 CSRP3 CST6 CST8 CST9 CST9L CSTL1 CTHRC1 CTSE CTXN3 CXCL12 CXCL6 CYP26B1 CYP2F1 CYP4F12 CYP7A1 CYTL1 DACT1 DAPK3 DARS2 DBN1 DCBLD2 DCHS1 DCN DCST1 DDI1 DDIT4L DDX10 DDX4 DEFA4 DEFB108B DEFB114 DEFB121 DEFB123 DEFB127 DEGS1 DEGS2 DENND1A DENND2D DES DHCR24 DHCR7 DIAPH3 DIP2C DKK1 DKK2 DKKL1 DLEU7 DMRTA1 DMRTB1 DNAJC5G DND1 DNM1 DOK7 DPYSL2 DPYSL3 DRD3 DRD4 DSC2 DSEL DSG1 DSG3 DSN1 DSP DSTN DTL DTNA DUSP14 DUSP2 DUSP21 DYDC1 DZIP1 E2F1 E2F2 ECHDC2 ECM1 ECM2 EDNRA EFEMP1 EFEMP2 EFHD1 EFNB2 EGFL6 EGFL7 EGFR EGR1 EGR2 EHBP1 EHD1 ELN ELOVL4 ELOVL5 ELSPBP1 EMP1 EMP3 ENDOD1 ENO1 ENPP1 EPB42 EPHB3 EPHX1 ERN2 ESPL1 ETV1 ETV5 F10 F13B F2 F2R F2RL2 F2RL3 FAAH2 FABP6 FADS2 FAM114A1 FAM20C FAM24A FAM3B FAM3D FAM43A FAM47A FAM47B FAM9A FANCE FAP FASN FBN1 FBN2 FBP1 FGF10 FGF3 FGF7 FGF8 FGFBP1 FGFR1 FHL3 FIGLA FILIP1L FKBP10 FKBP9 FLNA FLNC FN1 FN3K FNDC1 FNDC4 FNDC7 FOSL1 FOXB1 FOXC2 FOXD1 FOXE1 FOXE3 FOXM1 FRRS1 FRY FSHR FSTL1 FSTL3 FXYD6 G6PC2 G6PD GAB2 GAB4 GABRA1 GABRA6 GABRR3 GADD45B GADL1 GAL3ST3 GALNT6 GALNTL5 GALR1 GALR3 GARIN3 GAS2L2 GAS6 GAS7 GATA2 GCLM GCM2 GDPD5 GEM GFPT2 GJA1 GJB4 GLI2 GLI4 GLP2R GLRA1 GNA12 GNAT2 GNB4 GNG4 GOLGA8A GOLT1A GP9 GPHB5 GPR160 GPR31 GPR45 GPR61 GPR68 GPRC5C GPRIN1 GPSM1 GRID2 GRIK4 GRIN2B GRK1 GRK5 GRK7 GSC GSN GUCA2B GUCY2C GULP1 GYPE GYS2 HAND2 HAPLN4 HAS3 HBQ1 HCRT HCRTR2 HES2 HEYL HHATL HLA-DQB2 HMGA2 HMMR HNMT HOMER2 HORMAD2 HOXB3 HOXB4 HOXB5 HOXB6 HOXD12 HPD HRC HRH4 HS3ST1 HSD17B2 HSH2D HSPG2 HTN1 HTN3 HTR1A HTR3C HTRA1 HYCC1 IAPP ICAM4 IDI1 IDI2 IFNA16 IFNA2 IFNA21 IFNA4 IFNA7 IFNA8 IFNW1 IGFBP5 IGFL2 IL11 IL17F IL23R IL25 IL27 IL3 IL9 IL9R IMPDH1 INHBB INSIG1 INSL5 INSL6 INSRR IQCF2 IQCF3 IRGC ISLR ISX ITGA11 ITGA5 ITGBL1 IZUMO1 JAM3 JUN KCNA6 KCNA7 KCNE4 KCNG2 KCNH1 KCNH4 KCNJ15 KCNJ8 KCNK16 KCNK4 KCNK6 KCNV2 KCTD9 KDELR3 KIAA0408 KIAA1614 KIF11 KIF1B KIF20A KIF23 KIF24 KIF2B KIF2C KIFC1 KLF10 KLF15 KLHDC7A KLHL1 KLHL11 KLHL3 KLK6 KLK7 KLK8 KPNA2 KRT1 KRT14 KRT16 KRT23 KRT27 KRT3 KRT33A KRT35 KRT36 KRT4 KRT6B KRT71 KRT72 KRT73 KRT84 KRTAP1-5 KRTAP17-1 KRTAP3-1 KRTAP3-3 KRTAP4-12 KRTAP4-4 KRTAP4-7 KRTAP5-9 KRTAP9-4 KRTAP9-8 KSR1 LAMA2 LAMA4 LAMB2 LAMP2 LBX1 LCN1 LCTL LDAF1 LDHAL6B LDLR LDLRAD3 LECT2 LGALS1 LGALS4 LGI1 LHX5 LIM2 LIPG LMAN1L LMCD1 LMX1A LOX LOXL3 LPIN3 LPXN LRIG1 LRP1 LRP8 LRRC19 LRRC3 LRRC32 LRRC42 LRRC59 LTB4R2 LTBP1 LTBP2 LTBP3 LUM LUZP4 LY75 LYG2 LYPD3 LYPD4 LZTS1 MAFG MAGEB3 MAGEB6 MAP1A MAP1B MAP2 MAP7D1 MAPK11 MAPK12 MAST1 MAT1A MBL2 MC3R MC5R MCAM MCFD2 MFAP3L MFAP4 MFAP5 MFGE8 MLANA MLC1 MLLT11 MLNR MMEL1 MMP11 MMP14 MMP20 MMP26 MMP27 MMP9 MOGAT2 MOGAT3 MORC4 MORF4L1 MOS MPZL1 MRGPRX2 MRPL37 MSH4 MSH6 MSRB3 MST1R MSX1 MT1X MTHFD1L MTHFD2 MTNR1A MTNR1B MUC7 MXRA7 MYADM MYBPH MYH1 MYH10 MYH11 MYH13 MYH6 MYH7 MYH9 MYL2 MYLK2 MYO5A MZF1 NANOS2 NCAPD2 NCR3 NDE1 NEFL NEIL3 NES NEUROG1 NEUROG2 NFIC NFIL3 NHERF1 NID1 NID2 NKD1 NKX1-1 NKX6-2 NLRP13 NLRP6 NMBR NMUR1 NNMT NOD2 NOS3 NOTCH2 NOX3 NPAS2 NPAS4 NPC1 NPFF NPPC NPY2R NRP2 NSUN6 NT5DC3 NTSR2 NUAK1 NUDT1 NUP188 NXPH4 OBP2A OGN OLFML2A OLFML2B OMP ONECUT1 OPN4 OPRD1 OR10A4 OR10C1 OR10H2 OR10J1 OR11A1 OR12D3 OR2A4 OR2B3 OR2C1 OR2C3 OR2F2 OR2J3 OR2K2 OR2L13 OR2S2 OR2W1 OR3A2 OR51M1 OR52A1 OR5I1 OR5K1 OR6A2 OR6B1 OR7A17 OR7C2 OR8D1 OSBPL10 OSBPL6 OSR2 OTOF OXT P2RY4 P2RY6 P4HA2 PALLD PALM PAPOLB PAPPA PAQR4 PAQR8 PAQR9 PBK PCDH15 PCDHA2 PCDHB1 PCDHGB6 PCDHGC4 PCDHGC5 PCMT1 PCOLCE PCOLCE2 PCSK5 PCSK9 PDCL2 PDE6C PDE6H PDGFC PDGFRA PDGFRB PDGFRL PDIA6 PDLIM2 PDLIM3 PEA15 PEG10 PFKFB4 PGAM2 PGBDF PGLYRP3 PHGDH PHLDA1 PHOSPHO1 PHOX2B PI15 PI3 PID1 PIGS PITX3 PKD1L1 PLA2G4D PLA2G6 PLAC9 PLAGL1 PLEKHG2 PLEKHH1 PLK2 PLOD1 PLS3 PLSCR2 PLXDC1 PNMA1 PNPLA5 POLD2 POLR3E POSTN POU3F4 POU4F3 PPEF2 PPFIBP2 PPP1R3A PPP2CB PPP2R2B PPP3R2 PRC1 PRDX6 PRG3 PRICKLE1 PRKDC PRM3 PRMT5 PRNP PROK1 PROS1 PROZ PRR11 PRR16 PRRX1 PRSS8 PSMD1 PSMD2 PSRC1 PTCH2 PTH PTHLH PTMS PTPRCAP PTPRD PTPRM PTPRR PTPRZ1 PURB PVR PXT1 PYCR1 PYGB PYGM R3HDML RAB17 RAC3 RAD54L RAG2 RASL12 RBL1 RBP1 RBPJL RCN3 RCVRN RDX RETN RETNLB REXO2 RFPL1 RGMA RGS2 RGS20 RHCG RLBP1 RNASE11 RNF133 RNF148 RP1L1 RPS8 RRBP1 RRM1 RSPO1 RTKN RTN4RL2 RUNX2 RXFP2 RXFP3 S100A10 S100A7 S100A8 S100A9 SAC3D1 SACK1D SATB1 SBSN SCARA3 SCARF2 SCD SCEL SCG2 SCGB1D1 SCN1A SCT SEC23A SERPINA2 SERPINB12 SERPINB13 SERPINB2 SERPINB3 SERPINB7 SERPINE1 SERPINE2 SERPINF1 SETBP1 SFRP1 SFRP2 SFT2D3 SH3YL1 SHANK1 SHOX SIDT1 SIX6 SLC12A8 SLC13A1 SLC16A1 SLC17A3 SLC17A6 SLC1A4 SLC1A6 SLC22A6 SLC22A9 SLC25A31 SLC2A3 SLC2A4 SLC32A1 SLC39A14 SLC3A2 SLC45A1 SLC45A3 SLC5A4 SLC6A14 SLC6A7 SLC6A9 SLC7A13 SLC7A5 SLC7A6 SLC9A3 SLFN11 SLIT2 SMAD6 SMCP SMOC2 SNAI2 SNCAIP SNCB SOD3 SOHLH2 SORBS3 SORCS2 SOX10 SOX14 SOX21 SP7 SPACA3 SPARC SPARCL1 SPATA19 SPDYA SPG7 SPHK1 SPIN2A SPINK1 SPINK4 SPINK5 SPMAP2 SPO11 SPOCD1 SPP2 SPRR1B SPRR2G SPRR3 SPTA1 SPTAN1 SPTBN1 SPZ1 SRMS SRPX SRXN1 SRY SSRP1 ST3GAL5 ST3GAL6 STAP2 STC1 STC2 STEAP4 STH STK3 STK32A STMN3 STX19 STXBP6 SULF2 SURF4 SUSD2 SV2A SVIL SYDE1 TAAR1 TAAR2 TAAR5 TAAR8 TAAR9 TACR3 TAGLN TAS1R2 TAS2R13 TAS2R3 TAS2R4 TAS2R40 TAS2R41 TAS2R7 TAS2R8 TBC1D16 TBR1 TBX22 TBX3 TCF4 TEAD4 TECTB TEKT1 TESC TEX12 TEX2 TFDP3 TGFB1I1 TGFB3 TGFBI THBS1 THBS2 THY1 TIMD4 TIMP2 TIPE3 TKTL2 TLE2 TLL1 TM4SF1 TMC1 TMC2 TMC7 TMCO2 TMEM100 TMEM109 TMEM130 TMEM158 TMEM26 TMEM45A TMEM51 TMPRSS11D TMPRSS4 TNC TNFAIP6 TNFRSF12A TNFRSF13C TNFRSF14 TNFRSF19 TNNT1 TNP2 TPH2 TPI1 TPM1 TPM2 TPO TPST1 TPX2 TRAM2 TREH TREML1 TREML2 TRHR TRIB3 TRIM50 TRIM54 TRIML1 TRPM1 TRPM5 TSPAN5 TSPAN8 TSSK2 TTLL2 TTLL3 TTLL7 TUBA1A TUBA1B TUBA1C TUBB2B TUBB3 TUBB6 TULP2 TXNIP TXNRD1 UAP1 UBQLN3 UCHL1 UCP1 UGT1A1 UMOD UNC93A UROC1 USP13 USP26 USP29 UTS2R VASN VCAN VCL VEGFB VENTX VIM VKORC1 VKORC1L1 VN1R2 VN1R5 VSTM1 VTCN1 VWC2 VWF WDHD1 WDR62 WDR64 WFDC11 WNT1 WNT11 WNT8A WWC2 WWTR1 XG XKR7 YWHAH YWHAQ ZBED2 ZBTB32 ZC3H11D ZHX3 ZIC2 ZIM3 ZNF157 ZNF365 ZNF429 ZNF491 ZNF521 ZNF549 ZNF552 ZNF600 ZNF804B ZP4 ZSCAN10 ZSCAN16 ZSWIM2 ZSWIM4 ZWINT

Column: Table8.xlsx-drugCor-Gene
Genes (17): CLIC3 COMP CPNE8 CXCL6 CYTL1 DIP2C DMRTA1 EGFL6 FASN FOXC2 HLA-DQB2 LPXN MAP2 SCD SLC1A6 SPINK4 SPINK5
